Paper: PMC11731761
Gene lists read by software from the paper's tables and supplementary files (Rummagene). Names were converted to human gene symbols, whatever the organism studied; row order is not kept.

Column: pgen.1011538.s003.xlsx-Genes-Unnamed_1
Genes (38): ADAD1, AFG2A, AMER3, AMMECR1L, ANKRD50, ANXA5, ARHGEF4, BBS12, BBS7, BIN1, BLTP1, CCNA2, ERCC3, EXOSC9, FAM168B, FAT4, GPR17, GYPC, HS6ST1, IL2, IL21, IWS1, LIMS2, MAP3K2, MYO7B, NDNF, NUDT6, PLEKHB2, POLR2D, PRDM5, PROC, QRFPR, SAP130, SPRY1, TNIP3, TRPC3, UGGT1, WDR33
